Source: Rummagene, which extracts columns of genes from supplementary tables. Genes are given as human symbols even where the study used another organism, and not in the table's order.

Genes (111): LTC4S, C1orf162, MCRIP2, CD1D, ENHO, CASP1, CARD16, CTSH, IFI30, CAMK1, CD101, CSTA, SUSD3, EFNB1, TMEM273, COL9A2, CEBPA, CLEC10A, TIPE2, MAGEF1, GBP4, CST7, SIGLEC10, P2RY13, DOK1, GIMAP7, CD52, IL18, CASP4, HLA-DQB1, MPST, CD1E, MARCKS, RAB32, NDRG2, HLA-DQA1, IFITM3, TP53I3, ZBP1, CFP, ORAI1, CD33, IGSF6, TST, ATP1B1, PDLIM1, IFITM2, TM6SF1, LGALS2, CIB1, GAPDH, OAS3, DHRS9, DOK2, HLA-DRB5, LRRC25, SIGLEC7, UPK3A, SIGIRR, TCEA3, LGALS3, IL1B, RHOB, SPINT1, COTL1, MT2A, HLA-DQA2, LMO2, HLA-DPB1, PKIB, AIF1, CALHM6, UTF1, PLAAT4, CLEC4A, LY6E, CSTB, SCIMP, EVA1B, ASCL2, HLA-DRA, CD1C, CA2, LGALS1, CXCL16, FCER1A, TNFSF12, ISG15, CEBPD, ICAM3, JUNB, C19orf38, IL1R2, FHL3, GPBAR1, LST1, MS4A7, CLMB, GNGT2, ADAP1, ZNF385A, FCGR2B, TIMP1, HLA-DPA1, ABI3, LILRA2, IFI6, GBP1, CD300C, LY86, METRNL
Column: Table2.xlsx-Fig_4I_Lubin_et_al-Unnamed_6

Genes (96): ADAP1, IL18, CST7, CTSH, LY6E, HLA-DRA, SUSD3, CALHM6, FHL3, MARCKS, LMO2, IFI6, ATP1B1, CD1D, HLA-DQB1, TNFSF12, DOK2, TCEA3, GBP4, RAB32, ISG15, GAPDH, CLEC10A, LILRA2, SIGIRR, HLA-DQA2, LGALS2, PKIB, DOK1, CLMB, CD1C, ORAI1, LTC4S, PLAAT4, LGALS3, GPBAR1, DHRS9, MCRIP2, CSTB, FCER1A, SIGLEC7, EFNB1, C19orf38, CA2, JUNB, TIPE2, ZBP1, HLA-DQA1, EVA1B, MS4A7, LY86, UTF1, IFI30, CEBPA, ZNF385A, CEBPD, CD101, LRRC25, CASP1, CD300C, MAGEF1, ENHO, CAMK1, TMEM273, HLA-DPA1, CFP, LST1, ASCL2, IL1R2, GIMAP7, TP53I3, SCIMP, NDRG2, TST, LGALS1, METRNL, COL9A2, SPINT1, TM6SF1, GBP1, HLA-DRB5, AIF1, HLA-DPB1, RHOB, PDLIM1, OAS3, ICAM3, TIMP1, P2RY13, COTL1, CD52, CIB1, IGSF6, UPK3A, CD1E, MPST
Column: Table2.xlsx-Fig_4I_Lubin_et_al-Unnamed_7

Genes (572): TBC1D2, HSPBAP1, PCSK5, ATP2B1, C11orf21, HLX, IER3, PPP1R12B, CLIP2, APLP2, SOAT1, FBXL5, CSF3R, CHST2, GIMAP6, KIF13A, ALOX5, CCR6, HIF1A, PPFIBP2, BST1, TLR8, TSPO, CEBPD, ANKH, CES1, ARSG, JUP, RIN2, CLEC12A, TRAF5, ARPIN, ENC1, TRIO, SPECC1, ASGR2, SLC49A4, CD101, TMX4, CPPED1, NLRC4, DNAH1, FRY, SLC11A1, PELI2, TIPARP, TENT5A, SNX27, PSD3, FOXO1, CMTM4, SESTD1, PTK2B, DUSP1, ATG7, INPP5A, FPR1, LRRK2, CREG1, ANXA1, GIMAP4, TOR4A, CSTA, RAB20, PPM1F, IFIH1, PLCL1, PLXDC2, S100A12, AOAH, TMEM131L, MPP7, ARHGAP26, PRAM1, SKI, IGF2BP2, PLCB1, IVNS1ABP, CD300E, HPCAL1, ERP27, NLRP3, ZNF804A, SGK1, SLC7A7, ATXN1, PELI1, ILRUN, CLEC7A, GPAT3, UTS2, DPYD, ITPRIPL2, EPB41L3, TXK, NFIA, SLC22A15, NRG1, CYSLTR2, LACTB, PSTPIP2, ATXN7L1, SORT1, SCPEP1, MTMR11, SIGLEC14, HTR7, CD244, BACH2, ASRGL1, NHSL2, AGPS, IL15, PDE3B, GSAP, PARP9, LPCAT2, IFI6, OGFRL1, RASSF4, MLKL, TNFRSF1B, RHOB, ARFIP1, BATF, ALDH3B1, IPCEF1, ANO5, ADAP1, AKAP7, PLD3, MARCKS, CRY2, FAM151B, B3GNT5, SERINC5, F13A1, SLC19A1, ITGA5, CEBPB, VMP1, PID1, LAT2, DENND1A, CRYL1, MAML3, ARHGAP10, KCNMB4, UGGT2, ARL15, SWAP70, FCN1, TBL1X, SFXN3, DTNA, DENND4A, CAMK1D, VPS37C, SEMA4B, RCBTB2, KCTD12, GLIPR2, EFHC2, MICAL2, LRMDA, DOCK4, TLE4, IL13RA1, ARRB2, DRAM1, SECTM1, ALDH3A2, XYLB, PCNX2, KLF7, AGPAT4, TNFRSF10D, NHSL1, CLIC4, ADAM8, SH3RF1, NOD2, ATP8B4, ANKRD50, MAP3K21, CHSY1, PARP14, KLF11, LPAR6, MOB3B, PIK3CA, TMEM154, BNIP3L, GCH1, NFE2, TET3, SLC31A2, WDR49, IPMK, PDE4D, GIMAP7, GABARAPL1, DDB2, DPEP2, MS4A7, MBOAT2, ARHGEF40, NFIL3, KLF4, SLC40A1, CA5B, RNF217, CHST13, CPD, ZNRF1, TGIF1, MGST1, KCTD15, FGR, LILRB2, CDC42EP3, AGO4, NOXA1, CD200R1, LIPA, AFMID, CD1D, CALCRL, NIBAN2, HMOX1, NCEH1, PCYOX1L, NR6A1, GK, TMTC2, ADGRE2, AGAP3, LYST, NCF2, CPM, NACC2, PADI2, SIPA1L1, SEZ6L, PLXND1, OSCAR, KCNN4, SSBP3, PDE8A, NECTIN2, FCGR2B, QTMAN, DUSP6, NR4A1, IER5L, TPPP3, DDX60, FZD1, AHNAK, TNFRSF10B, LRP1, RPS6KC1, IL1RN, SAP30, SNX30, SLC2A9, SYTL3, USP6NL, NRGN, SYT11, TLR5, GFRA2, SLFN5, MAP3K3, OSBPL1A, RIN3, RPS6KA5, HNMT, AFDN, BLVRB, PLAUR, OSBPL3, RASAL2, IL7, SLFN12, MEGF9, CMPK2, EXOC6B, NLRP1, ADCY9, ASGR1, USP3, RETN, TCP11L2, LIMCH1, RXRA, SPTLC2, YPEL2, MRAS, HK2, SERPINA1, NR4A2, GRK5, DNMBP, MAP3K20, SLCO3A1, FLNA, TMEM106B, NLN, KCNK13, IFI30, SRGAP3, MT1X, DOCK5, CCNJ, SLC36A1, MARVELD1, PAPSS2, CPEB2, CCDC170, MFHAS1, AGAP9, SLC25A37, STK39, ACOT11, CAPN2, S100A9, OAF, GAS7, CD14, ME3, FAS, PDE7B, VPS9D1, HOMER2, RP2, CDC42BPB, PTGS1, FLVCR2, PCCA, CCDC149, HK1, HDAC4, SIK3, TENM4, EMP1, TMOD2, SIGLEC9, MITF, FGD4, S100A8, ANPEP, GBP3, CREB5, NAIP, PDLIM5, AGTPBP1, MYO1F, DGKG, MEFV, TMEM164, VCAN, P2RX7, MS4A4E, EIF4E3, FMN1, RAB3D, TEC, TREM1, CLEC10A, ITGAM, HAAO, CPEB3, SLC16A6, PER1, RYK, DOK2, CSF1R, LDLRAD3, ZFHX3, SMARCD3, DAGLB, NID1, IRAK3, BMP2K, PXN, FNDC3B, TSPAN4, LRRC8C, SVIL, MRC1, SSBP2, BCL2, SMAD1, CYFIP1, PPM1L, NRROS, RAB39A, NFIC, SIRPB2, LILRB3, ENTPD1, IRS2, CYP2S1, RAB27A, IGFBP7, CFD, PRKAG2, LHPP, UBXN11, PTGIR, MT2A, QPCT, RBMS2, HSPA6, MTF1, VEGFA, PHACTR2, GBP1, DDX60L, EPS8, GPD2, INPP1, MAN1C1, PRKCE, PYGL, ASAH1, FRMD4B, TNFSF10, ATP11A, AHR, FOXN3, DEPTOR, CLMB, ITSN1, SLC31A1, SGMS2, SNTB1, FCHO2, SLC8A1, YBX3, HIPK3, CPNE8, KLF2, FOS, NINJ1, TBXAS1, ABCC5, SLC2A3, TLR2, PTAFR, S100Z, KSR1, RASGRP4, RNASE2, RETREG1, WWC2, MAST2, SLA, RTN1, FAR2, OPRM1, WDFY1, RNF24, TTYH3, ACSL1, IQCN, NCOA2, RFX2, HNRNPLL, QSOX1, IL6R, LGALS3, GASK1B, CDS1, AAK1, PPARGC1B, ADAM15, CRACR2A, CD44, PCTP, KCNE3, ARHGEF11, ARRB1, TESC, GIMAP1, APOL6, CLEC11A, CEMIP2, NFAM1, RAB31, NR3C2, TLR4, ABCC4, TRPS1, STS, PTPN12, STX11, RASA3, NQO2, CD109, IMPDH1, MCF2L2, SAMD4A, SLC37A2, BACH1, DSTYK, ST6GALNAC3, ACER3, CD163, CD93, TIAM1, AGTRAP, CCDC159, BLVRA, ZC2HC1A, EMILIN2, SBF2, IL1RAP, SLC2A13, ZDHHC1, RAB37, TNFAIP2, PLBD1, SLC35F2, GSE1, CYBRD1, HERC6, DUSP10, WDFY3, LMNA, DENND3, MNDA, MAP3K1, ESR1, JDP2, PLB1, CD58, IFI44, LATS2, TBC1D12, ASB13, CAST, MXD1, MTSS1, TMEM71, HDX, FCGR2A, CARD9, FOSB, RPGR, KDM7A, UPP1, VDR, PILRA, TM6SF1, NLRP12, ETS2, MINDY1, FRAT1, MYADM, SAMSN1, ARHGEF10L, GPBAR1, NDST1, ZNF532, PUS7, P2RY13, GBP2, CD300LF, VIPR1, SIRPA
Column: Table2.xlsx-Fig_4I_Lubin_et_al-Unnamed_9

Genes (534): KSR1, APLP2, IRS2, AGPS, CYFIP1, TMEM71, FOS, LATS2, CRYL1, QTMAN, SSBP3, HSPA6, OAF, MRC1, GSAP, OSBPL3, ZNRF1, CFD, CDC42BPB, NCEH1, GPD2, IL1RN, BST1, PDE8A, SGK1, ARL15, WWC2, DNMBP, GPBAR1, JUP, OSBPL1A, TNFSF10, MARVELD1, RYK, SAMD4A, SYTL3, SLC2A3, IL15, PTGIR, DPEP2, AGO4, CDS1, IVNS1ABP, MT1X, SLC35F2, CD14, ITSN1, PRKCE, PRKAG2, PELI2, DEPTOR, DDB2, CD44, FPR1, HDX, IFI44, RAB27A, MEGF9, ATP11A, IRAK3, SH3RF1, RASA3, PLBD1, ASRGL1, PRAM1, NFAM1, ALDH3A2, MBOAT2, TM6SF1, CDC42EP3, PER1, TPPP3, CYP2S1, SLFN12, ZDHHC1, ATXN7L1, CAPN2, C11orf21, MGST1, LRRC8C, DNAH1, SLC2A13, EFHC2, GCH1, RXRA, FOXO1, FCHO2, PLAUR, MRAS, VPS37C, MINDY1, DUSP10, CLMB, KIF13A, TRPS1, PAPSS2, QPCT, KLF7, KLF2, TMOD2, MAP3K21, MTSS1, MAML3, ANXA1, SLC22A15, HERC6, ARPIN, CD93, NR6A1, NLRP3, SMAD1, CCNJ, GASK1B, AKAP7, PCSK5, HDAC4, PDE3B, TBXAS1, MYO1F, CAMK1D, TLR8, GBP2, TMEM154, CLEC7A, ETS2, SPTLC2, BMP2K, RASGRP4, DDX60L, PLB1, PARP9, PLXND1, NRROS, CLEC12A, IMPDH1, RCBTB2, FLNA, GIMAP4, TMEM131L, EPS8, UGGT2, AGPAT4, DUSP6, IPMK, RPS6KC1, SAP30, FBXL5, RAB39A, CPEB2, GSE1, SSBP2, LYST, SLC2A9, CD244, SGMS2, BLVRA, LILRB2, NR3C2, NDST1, WDR49, SFXN3, IL6R, NLRC4, BATF, GLIPR2, IGF2BP2, S100A12, PLCB1, EPB41L3, SBF2, TREM1, SWAP70, ASGR2, DRAM1, LRRK2, CPD, TNFRSF10B, RHOB, SYT11, DOK2, CPNE8, PPFIBP2, CHSY1, OSCAR, DDX60, PLXDC2, PTPN12, CMPK2, ATXN1, NRGN, FZD1, ZFHX3, CRY2, SEZ6L, PID1, DPYD, ST6GALNAC3, IL1RAP, RNF217, USP3, YPEL2, ARHGAP10, CEBPB, SIGLEC9, KCNE3, WDFY3, ADCY9, SRGAP3, ATG7, CPM, SIPA1L1, IL13RA1, BACH1, TLR4, UBXN11, ACER3, NLRP12, SLC7A7, DENND4A, HK1, ACSL1, KCTD12, SMARCD3, MITF, CALCRL, EIF4E3, ANKH, ASGR1, ZNF804A, PSTPIP2, ENC1, S100Z, ADAM8, MFHAS1, MAST2, B3GNT5, CCDC149, SKI, SNX30, IFI6, CLEC10A, CSF3R, PDLIM5, FRMD4B, PPP1R12B, NHSL2, ADAP1, ANKRD50, PPARGC1B, NLN, FAS, JDP2, TCP11L2, YBX3, AAK1, BNIP3L, MOB3B, P2RX7, FOSB, ZNF532, ENTPD1, SVIL, AGAP9, ADAM15, ITGAM, PPM1L, KDM7A, GBP3, MARCKS, RFX2, ARHGEF11, ARHGEF10L, SLC36A1, VEGFA, CMTM4, MS4A7, ARHGEF40, NFIL3, DGKG, CARD9, IFI30, STK39, HPCAL1, CD1D, TRAF5, FOXN3, TGIF1, TNFAIP2, OPRM1, RP2, CHST13, MAN1C1, NR4A1, ASB13, NHSL1, FMN1, KLF11, NFIA, CEBPD, VPS9D1, IER5L, GBP1, FGR, TMEM106B, CD200R1, ESR1, ILRUN, ASAH1, SERPINA1, RTN1, GFRA2, PTK2B, LAT2, LDLRAD3, VMP1, FLVCR2, SOAT1, SLC11A1, BACH2, P2RY13, FNDC3B, AFDN, SORT1, PARP14, SCPEP1, ATP2B1, EXOC6B, ITPRIPL2, ME3, TNFRSF1B, SLC40A1, PCCA, SLCO3A1, RNF24, LGALS3, MEFV, DENND3, RPS6KA5, SLC37A2, TBC1D2, FAR2, TEC, SLFN5, MNDA, NINJ1, CPEB3, TSPO, SLC31A2, TTYH3, PDE4D, MXD1, MAP3K20, NIBAN2, VIPR1, DOCK5, RETN, KLF4, NCOA2, IER3, RAB20, DOCK4, ZC2HC1A, PHACTR2, UPP1, ARRB2, CYBRD1, LRMDA, CCDC159, INPP1, TENM4, TBC1D12, AGAP3, DUSP1, ANPEP, CD300E, EMILIN2, DENND1A, SIK3, CLEC11A, PLD3, ITGA5, UTS2, RASSF4, HLX, CES1, TXK, ANO5, LIMCH1, ERP27, SNTB1, DTNA, HIPK3, CSF1R, ABCC5, HTR7, SLC8A1, HNRNPLL, MTF1, NQO2, SIRPB2, HNMT, IFIH1, LACTB, STX11, HMOX1, NR4A2, SLC31A1, NOD2, BLVRB, OGFRL1, TENT5A, PYGL, XYLB, LIPA, ATP8B4, WDFY1, HIF1A, HAAO, TESC, MLKL, PPM1F, NFE2, GPAT3, SNX27, SAMSN1, CD109, ARFIP1, LHPP, TNFRSF10D, PELI1, SERINC5, TSPAN4, AGTPBP1, PILRA, S100A8, KCTD15, SPECC1, PXN, MTMR11, CAST, AFMID, NFIC, PIK3CA, RAB3D, KCNN4, KCNK13, SLC49A4, CD101, VDR, KCNMB4, CEMIP2, PCYOX1L, HK2, HSPBAP1, PDE7B, SLC16A6, NOXA1, MAP3K1, ARRB1, CCR6, PUS7, MPP7, CHST2, NLRP1, TET3, INPP5A, NACC2, TIAM1, LPAR6, TRIO, TMTC2, CD58, SESTD1, GABARAPL1, TLR5, GIMAP7, EMP1, HOMER2, FGD4, ALOX5, NRG1, CYSLTR2, RAB37, PSD3, CCDC170, ARSG, IL7, IGFBP7, RIN3, GAS7, AOAH, DSTYK, MAP3K3, CPPED1, ALDH3B1, PTGS1, FRAT1, MCF2L2, AHR, QSOX1, NCF2, PTAFR, SLA, PLCL1, TLE4, TLR2, USP6NL, TOR4A, FAM151B, GRK5, RBMS2, CREB5, CLIC4, ACOT11, RASAL2, ARHGAP26, TMEM164, SEMA4B, CD163, PADI2, RAB31, DAGLB, BCL2, TMX4, LMNA, RETREG1, VCAN, NID1, CRACR2A, IPCEF1, TIPARP, F13A1, LPCAT2, CREG1
Column: Table2.xlsx-Fig_4I_Lubin_et_al-Unnamed_10

Genes (521): TTC24, SLC2A11, CARHSP1, SPCS2, DAB2, UCP2, NME4, GUCY2D, GLCCI1, CCDC152, FAM43A, LILRB4, CD68, TRIP10, SEPHS1, TRPT1, REXO2, NMRK1, SLC15A4, SIT1, DHRS7, CD2AP, PARP10, GAS6, SYCP2L, BAHCC1, PDIA4, BCL11A, SEC11C, CCDC69, PDZRN3, HIGD1A, TBCC, PPM1K, PLXNA4, WASF1, PALD1, DNMT3A, ORMDL3, TCF3, CYTH4, STAMBPL1, RBMS3, PARK7, AEBP1, PLAAT3, SLC9C2, ZDHHC4, CKS2, PDXP, EPHA2, IRF2BPL, PLVAP, CYSLTR1, TNNI2, GRAMD1B, CBX4, RHBDF2, GPR183, SLC44A2, CDKN2D, SLC18A2, RPP25, DCPS, TXNDC5, EIF4EBP3, PAPLN, GNB5, GLT8D1, SMARCB1, SNTA1, SCT, LMAN1, LLGL2, MIB2, TMEM8B, SEL1L3, SRP14, RRBP1, NME8, KCTD19, SCCPDH, GLT1D1, SELENOS, PTCRA, TSPYL2, NIBAN3, ARID3A, NADK, NDRG1, LILRB1, HHAT, PLEKHD1, TCTA, SEC61G, SLC1A5, PTMS, ERN1, TP53I13, CLN8, PLP2, KIRREL3, CADM4, BLNK, ZNF556, CEACAM21, MRPL36, CSF2RB, BTG2, RAD51AP1, SCAMP5, KCNK10, PATZ1, L3MBTL3, TMEM263, RASSF8, MYBL2, SLC12A3, CGAS, BSPRY, ATP8B2, ITGAE, GAPT, SLC35F3, IGFLR1, HSPA13, KLHL13, SELPLG, COL26A1, CKS1B, SLC7A11, TMEM129, BCL2L12, PPARA, PAIP2B, TMEM107, COBLL1, PPIB, KCNK17, CD4, SYS1, CNP, P2RX1, GGH, PXMP2, SRPX, NPC1, DAAM1, ITM2C, MMRN1, ELOF1, SAMD12, ETS1, DYRK3, LHFPL2, SNRNP25, OCIAD2, TMEM132B, NEK8, PTPRS, TCF4, ARL5C, LBH, CD164, SMIM3, TMED9, HSP90B1, MREG, SDHAF3, RBM38, PTK7, TP53I11, LAMP5, NIPA1, SCARB1, DCK, SETBP1, ZNF521, STT3A, HIRIP3, NDUFAF1, TATDN3, RIMS3, UGCG, NCF4, FUT7, PNOC, CA8, TOP6BL, SMPD3, STRBP, SLC39A7, ULK1, SDF2L1, TRAF4, RGS7, SLC39A6, DRD4, SPCS1, MANF, MYL6B, GNG7, TTC39A, MIIP, DTX2, DERL3, NLRP7, YPEL1, CBX6, SCYL3, PPM1J, CIRBP, SPIB, SVIP, GMPPB, PMP22, SCARA5, TMIGD2, MAPKAPK2, RNF5, PGM2L1, ARMH1, AHI1, TLR9, TGFBR3, ZNF852, C2orf81, DUSP5, PCYOX1, CCDC138, TBC1D4, GPM6B, SBF1, CXCR3, PMEPA1, SPICE1, ABHD15, DDIT4, ST3GAL2, KDELR2, TRPM2, ERLN, TEX2, FLNB, SPCS3, CUX2, HYOU1, AMIGO2, PAFAH2, FAM117A, TPRG1L, CLIC3, KHDRBS2, PRADC1, NUCB2, ATG101, CMKLR1, MZB1, LY9, STAT4, RBPMS, NECTIN1, RUBCNL, FAM177B, STMN1, AACS, MORC4, LAMP1, PTPRM, SERPINF2, SH3D19, B4GALT1, NUDT16L1, SEPTIN1, ASIP, CDCA7L, FHL1, PRXL2A, HDHD3, NPC2, TLE1, C12orf75, FUZ, CHST15, COBL, TMEM63A, MAP1A, TCL1A, CCDC186, PPP1R14B, LRRC26, PFKP, CAPN15, ODC1, HYI, ATP13A2, SDK2, DNAJB9, CHPF, DNASE1L3, RMC1, VAMP8, ZFAT, KCNH8, PLAC8, BAIAP2L1, VEGFB, TMEM35B, MYB, AR, JAKMIP2, LAMC1, RASGEF1B, TPM2, JCHAIN, SLC3A2, ADA, POMGNT1, ADGRG5, UNC93B1, KPTN, BCAS4, AZIN2, EIF1AY, TEX14, ZNF706, RASD1, C12orf57, CLEC4C, KANK1, ST6GALNAC4, DYRK1B, SLC2A1, MTURN, EPHB1, SLC2A8, TLR7, EPS8L2, SSR4, SMOC1, LYSMD2, DPPA4, SCARB2, MRNIP, NRP1, MDC1, TMEM141, RNF122, IRF7, CYYR1, CFAP410, USP11, LTB, KCNA5, DYRK4, DSTN, LTK, SIRPB1, SIVA1, KLHL33, IDH3A, CYFIP2, PROC, ASPNAT, ALOX5AP, ATP2A3, MILR1, BTG3, RINL, RPL22L1, SLC2A4RG, PPP1R16B, HS6ST1, AMDHD2, TMEM53, TUBB6, MCM6, CIB2, ASPH, TPST2, FZD3, MSRB3, ALDH5A1, GPX7, OFD1, PHEX, CCDC50, EGLN3, RPS6KA4, MAST3, HS3ST1, CCR3, CUEDC1, PKIG, ACP5, GZMB, SIDT1, LAIR1, PRMT7, PACSIN1, CDK2AP2, CD320, NUDT17, SCML2, IFNLR1, TUBB, RHOH, PLCB4, VIPR2, CTSC, CYB561A3, LRRC36, ABCA2, LILRA4, PDIA5, CCS, FKBP11, FMNL3, PLD4, COL24A1, SRD5A3, MPEG1, SHD, RHEX, OPN3, SPON2, SLC7A5, BET1, TSPAN13, RNASE6, DDAH2, NOTCH1, HS3ST3B1, RABAC1, IL3RA, CXXC5, WNT10A, E2F5, PADI4, LRP5, IRF8, KTI12, MAGED1, RDH14, CRYM, GUK1, BEND6, HERC5, IGF2R, CYP46A1, GCHFR, KCTD5, FAABTP, HERPUD1, PRR5L, HOXB2, TNFRSF21, SLA2, MCC, CTNS, GRK6, ALG2, PLEK, TSPAN31, SEMA5A, RAB40B, IFIT2, SMIM5, SYVN1, POLB, RFLNB, LCNL1, MGAT4A, FKBP2, NCF1, P2RY14, CFAP20, SNRPN, SLC20A1, CRELD2, PTGDS, LIME1, MOGAT1, PDK2, TUSC2, DNAH11, PAIP1, BTLA, TXN, TRIP6, GGA2, PRR7, MFSD12, SERPINF1, TRAF1, SMC6, PFKFB2, PAXX, SNX9, RECQL5, XBP1, SEC61B, BLK, DSN1, NOTCH4, SERPING1, TRAM1, MIF4GD, P3H2, CARD11, GPATCH11, TNFRSF17, UBE2J1, MMP23B, A1BG, ADAM19, SUSD1, CCDC183, CRIM1, APP, CHRM5
Column: Table2.xlsx-Fig_4I_Lubin_et_al-Unnamed_12

Genes (493): NIPA1, SPCS2, RFLNB, PRMT7, MAST3, LIME1, HOXB2, PDXP, TEX2, SLC2A4RG, TUBB6, MSRB3, HSP90B1, ASPH, DPPA4, TRPM2, CARHSP1, MZB1, TNNI2, EIF4EBP3, NOTCH1, ABHD15, TMEM107, TSPYL2, SIVA1, CYB561A3, ABCA2, SAMD12, RDH14, CYYR1, YPEL1, DYRK3, BAHCC1, RNF5, IGF2R, CIRBP, PRR7, PATZ1, ADA, DRD4, SCARB1, MFSD12, PFKP, GGH, P2RX1, ZDHHC4, SCT, PPP1R14B, LY9, AACS, RASGEF1B, CD2AP, OCIAD2, C12orf57, PALD1, MIF4GD, SNTA1, FMNL3, ASPNAT, RBM38, SLC20A1, MRPL36, RRBP1, MMP23B, SDF2L1, ZFAT, MORC4, CCDC183, SLC2A11, PRXL2A, CD164, SSR4, TNFRSF21, PARK7, PLD4, GCHFR, UCP2, ITGAE, DTX2, ITM2C, TMEM35B, DDIT4, LBH, ULK1, FKBP2, SYCP2L, PXMP2, P2RY14, NUDT16L1, KCNK10, OPN3, SLC1A5, EPHB1, SNRPN, EGLN3, PLXNA4, LLGL2, MTURN, DYRK4, PTPRS, MIIP, CLEC4C, PKIG, DSTN, CDCA7L, BTLA, GAPT, CCDC138, TUBB, KCNA5, ALG2, SRP14, ODC1, PADI4, SMC6, MYB, AMDHD2, P3H2, TMEM141, PLCB4, ERN1, HS3ST3B1, TATDN3, STAT4, MGAT4A, L3MBTL3, SEPTIN1, DNMT3A, ADGRG5, DNAH11, LHFPL2, SEC61G, CHST15, KLHL13, LAMP5, TSPAN13, ORMDL3, AHI1, C2orf81, CHRM5, TRIP6, RNASE6, CBX4, PPP1R16B, NCF1, DSN1, TMED9, PAIP2B, TRAF4, DERL3, PNOC, PLVAP, GZMB, BCAS4, RAD51AP1, DDAH2, TNFRSF17, PTPRM, ERLN, EPS8L2, GAS6, TMEM129, NOTCH4, CUX2, CTNS, E2F5, ATP8B2, PROC, TTC39A, TRPT1, SCCPDH, CA8, KIRREL3, GMPPB, MYBL2, RINL, PHEX, UBE2J1, LYSMD2, UNC93B1, PAPLN, RASSF8, XBP1, HHAT, HDHD3, POMGNT1, RBPMS, MCM6, SLC15A4, SUSD1, COBLL1, MYL6B, SLC39A6, TMEM8B, CGAS, SHD, AZIN2, FAABTP, TP53I11, TLR9, LRP5, EIF1AY, SCAMP5, BSPRY, TSPAN31, RMC1, TEX14, PMEPA1, CEACAM21, SERPING1, TMEM263, TMEM63A, SMPD3, CYFIP2, VAMP8, HERC5, TCL1A, CADM4, FAM117A, SLC39A7, DCPS, RPS6KA4, NIBAN3, ATP13A2, CDK2AP2, MOGAT1, TMEM132B, KHDRBS2, FAM177B, DAB2, PPM1J, SLC2A8, MDC1, ARMH1, NRP1, NME8, PRR5L, PDZRN3, RECQL5, CRIM1, PDIA5, ZNF852, CCDC69, SLC7A5, ATP2A3, ST3GAL2, MAPKAPK2, DNAJB9, PDIA4, IFIT2, FUT7, STT3A, SLC35F3, SEC61B, KPTN, TPRG1L, GNB5, SH3D19, BLK, RBMS3, DHRS7, TXNDC5, CD68, SMIM3, UGCG, KDELR2, CKS1B, PCYOX1, TPM2, MAGED1, NME4, KTI12, SLC7A11, ETS1, USP11, PFKFB2, CXXC5, TCTA, SLC2A1, CNP, SCARB2, PAFAH2, HIGD1A, HERPUD1, PPIB, IRF2BPL, GNG7, MMRN1, ARL5C, GLCCI1, CMKLR1, SNX9, PTCRA, BLNK, DYRK1B, B4GALT1, C12orf75, STRBP, HSPA13, APP, ADAM19, SLC3A2, PTK7, CUEDC1, TOP6BL, MPEG1, PPM1K, BCL2L12, SEPHS1, REXO2, ATG101, SCYL3, PDK2, HYOU1, KANK1, SRPX, RHOH, FHL1, LILRB1, NPC2, SYVN1, RIMS3, PPARA, RABAC1, AR, HS3ST1, PGM2L1, VEGFB, MREG, CFAP410, SLC44A2, SCML2, STMN1, NEK8, CIB2, TRAM1, DCK, PLAAT3, TCF4, SMIM5, LAMP1, RNF122, GRAMD1B, RPP25, DAAM1, NDUFAF1, RAB40B, TMIGD2, SNRNP25, BEND6, KLHL33, CRELD2, SLC18A2, PLEKHD1, RASD1, RHEX, JCHAIN, PTGDS, EPHA2, PAIP1, SPCS1, HS6ST1, LTB, TBC1D4, SIT1, SMOC1, MIB2, CCS, MCC, LTK, CYTH4, SETBP1, MAP1A, CCR3, CXCR3, SIDT1, NDRG1, SPCS3, CD4, RGS7, CD320, BCL11A, NPC1, SEMA5A, GPATCH11, MANF, SPON2, SMARCB1, ASIP, KCNH8, SVIP, BAIAP2L1, SYS1, SERPINF2, ZNF556, CARD11, CCDC152, TRAF1, STAMBPL1, TGFBR3, GGA2, HIRIP3, VIPR2, IRF7, SDHAF3, CRYM, PARP10, PACSIN1, SERPINF1, CLN8, TBCC, IFNLR1, WNT10A, FUZ, BET1, DNASE1L3, TLE1, TP53I13, SPICE1, NMRK1, CHPF, NECTIN1, PAXX, GPR183, RHBDF2, SPIB, SEL1L3, SELPLG, ST6GALNAC4, CCDC50, NADK, AEBP1, LRRC26, BTG2, CYP46A1, GUCY2D, IL3RA, POLB, SELENOS, ACP5, DUSP5, CDKN2D, GLT8D1, CTSC, ALOX5AP, TTC24, ALDH5A1, NLRP7, GRK6, HYI, SLC12A3, LMAN1, SBF1, CAPN15, FZD3, CSF2RB, ARID3A, IRF8, CLIC3, CCDC186, KCNK17, TRIP10, FKBP11, GPX7, ZNF521, KCTD19, TCF3, GLT1D1, SLA2, MILR1, TUSC2, IDH3A, ZNF706, FAM43A, FLNB, COL26A1, LRRC36, COL24A1, CBX6, TMEM53, JAKMIP2, LAMC1, BTG3, PMP22, AMIGO2, NCF4, RUBCNL, TLR7, NUDT17, PRADC1, CYSLTR1, PLEK, CFAP20
Column: Table2.xlsx-Fig_4I_Lubin_et_al-Unnamed_13

Genes (406): WDFY4, CSKMT, SNX3, GAMT, PTCD2, FAM135A, MZT2A, CLNK, SLC9A9, IRAK2, TMEM238, GSTM4, CHST2, NET1, CLCN4, TPD52, KDM1B, BCL6, PLEKHA5, MTSS2, FNBP1, ICAM3, PLK2, MAGI3, PSMB9, EGLN2, NBPF12, CLEC7A, CCNYL1, SERPINF2, GGT7, FAR2, FGD6, CLSTN2, EVL, PLEKHO2, TMEM97, MARCKSL1, TNFRSF11A, ZNRF1, LDLRAD3, ENPP3, ST8SIA4, STOM, LDLRAD2, PTK2, LPAR5, ARHGAP22, KLRG1, OXCT1, PLCD1, PITPNC1, DGAT2, ADGRL1, LRRK2, MSANTD3, SCARF1, NCKAP5, LRRCC1, FAM20C, TLR3, ENOX1, CAMK2D, LYRM4, SLC66A1, SLC24A4, MPP3, CCDC122, QPRT, MATK, AIM2, PITPNM1, ASB2, ANPEP, SCML1, WDR91, CCDC106, TAP2, APOL1, NME4, TACSTD2, FAM169A, TRIP6, CD81, ACRBP, COL4A4, ERO1A, FUCA1, NFE2L3, GPR157, CDS1, ANKDD1A, ANO10, PLEKHM3, ZBED3, CCSER1, PIGZ, ROBO3, CPVL, DST, CHD7, XCR1, TSPAN2, CCDC6, FMNL2, FLT3, B4GALT4, DCTPP1, PPA1, PDLIM7, FGL2, HMOX1, NIBAN1, RAB29, KCND3, SEPHS2, PPT1, KIT, CXCL16, C10orf105, CD40, SH3RF2, RAVER2, CARM1, TMEM191B, ACP6, GLTP, NIPAL2, YBX3, GFOD1, IDO2, SLCO5A1, TCEAL3, PIK3CB, TGM2, SPIN3, PARP3, MNMIP1, TANC2, STX3, DENND1B, ACTN1, CDK2AP1, SDK1, TENT5C, NAP1L1, C1orf21, CD38, ADAM28, RNF8, PPM1M, DMD, MCUR1, LIMA1, BPHL, ADAP2, SRI, AEN, PNMA1, TRANK1, LRRC1, KCNK6, ENO4, AFG1L, NT5C3B, GYPC, RUSC1, SPNS1, GPT2, AKAP6, LMNA, COMTD1, TUBA4A, NUBPL, C1orf54, HLA-DPB1, FCRL6, PDP1, ST3GAL5, PAWR, DBN1, CBL, EBPL, HLA-DPA1, RYK, STARD4, TSPAN33, ADORA2B, JPT1, ICOSLG, HAVCR2, NCALD, ZNF608, SLC25A25, APOL3, LONRF1, PKP4, ASAP1, ZC3H12C, APOC1, APOL2, PATJ, ENPP4, RAB7B, BIK, ANXA4, NLRX1, NDRG2, ARHGEF12, HMGA1, TMSB4X, MMP25, RGS3, STARD8, FARS2, MTERF2, MYO1D, FAM221A, TPMT, EGLN3, SEPTIN3, RAB11FIP4, ACSL5, BCL2L11, CYB5R3, NEDD4L, ANK3, CTNND2, RASGRP3, DPP4, ENPP1, ARPIN, MGST1, RAB3IP, DDB2, TRAF5, PPM1H, ID2, FUT8, FRMD4A, FKBP1B, SIGLEC10, RAMP1, CADM1, SLC46A3, PLBD2, DHRS3, NBEAL2, ZFYVE28, MCRIP2, KATNA1, FKBP14, HLA-DOB, GNAI1, FNIP2, PPY, KIAA0040, GMPR, CPNE3, B3GNT7, FASN, KIAA1958, THEM4, NMNAT3, PRELID2, SUSD3, PPIF, PAM, TSGA10, TMEM150A, APBA1, PKP2, LACC1, RAB8B, FBXO27, AGPAT1, RGCC, BTLA, SLC17A9, KIF16B, SNX8, CDKN2C, MYLK, ATP1A1, TOX, PMM1, CNFN, SULT1A1, MAML2, THBD, OAT, PXYLP1, SLAMF8, DCLK2, BIN1, MBOAT2, SERPINB6, NEGR1, SLAMF7, CD226, ADGRG6, TMEM14A, MPST, BAG2, GRAP2, BASP1, MVB12B, GNGT2, DUSP18, EHD4, MRPL18, MRC2, SHTN1, AKR7A2, KCTD17, S100A10, PARM1, ACSS2, NAAA, GRHL1, CRIP3, BATF3, MAP3K21, SMPDL3B, CCDC126, TVP23C, VAC14, FAM114A1, PDE4DIP, SMO, CTNNAL1, BCL2A1, KCNQ5, IFT20, ARRDC4, GCSAM, CDRT4, CAMK2G, PCGF1, AIG1, CD200, TSPAN15, TRERF1, TJP2, CSRP1, ZNF366, HLA-DQB2, KIF3B, APBB2, THRB, L3MBTL4, TLR10, WNT2B, ZNF711, PAPSS1, RGS10, RASGRP1, ENDOD1, BEND5, CHN2, P2RY10, CST3, SLC35E4, LSM6, NLRC5, NAV1, PRDX2, RAB33A, ECE1, NETO2, CLEC9A, ST7, CTTNBP2NL, RAB30, ZNF707, MYC, SERPINB9, SLC35D4, USP53, IDO1, SNX22, FAH, SLC1A3, ZNF823, DUSP10, PLK3, PLEKHA6, KLF8, TAP1, SLC16A1, CYP2E1, CD59, PGAP1, AP3M2, NMB, RAB32, REPIN1, CCND1, EEF2KMT, GSTP1, LY75, HSPBP1, BMERB1, SOX12, RASAL2, CDKL5
Column: Table2.xlsx-Fig_4I_Lubin_et_al-Unnamed_15

Genes (374): NETO2, PDP1, RAB30, VAC14, CBL, AGPAT1, STOM, LPAR5, LDLRAD3, PLK3, PAWR, ANKDD1A, GAMT, LMNA, RAVER2, RAB29, KIAA1958, ICAM3, BPHL, MAML2, BIN1, MPST, C1orf54, AP3M2, TMEM97, PIGZ, ZNF823, DUSP18, RASAL2, PDLIM7, FCRL6, RGCC, NFE2L3, LY75, CLEC7A, LSM6, SRI, GLTP, SPNS1, PLK2, PNMA1, ACRBP, TMEM14A, BEND5, S100A10, BCL2A1, TACSTD2, LDLRAD2, NUBPL, SEPHS2, DBN1, ST3GAL5, ZNF711, KIF3B, ASAP1, MATK, ECE1, PPM1H, BAG2, PLEKHA5, FNBP1, TGM2, LYRM4, CAMK2G, NMB, OXCT1, RAB3IP, TJP2, CPNE3, CD40, EBPL, LRRCC1, FKBP1B, IDO2, HMGA1, LACC1, CCDC122, SCARF1, PPIF, NME4, CLSTN2, PIK3CB, TRIP6, TSPAN33, MARCKSL1, LRRC1, SLC66A1, SULT1A1, ENPP3, DDB2, RYK, FAM135A, FUT8, AKR7A2, PPM1M, IDO1, DCLK2, NLRX1, SERPINF2, GYPC, RASGRP3, MSANTD3, B3GNT7, CCSER1, PTCD2, LIMA1, ZFYVE28, FGL2, LONRF1, TRAF5, AFG1L, GSTP1, KDM1B, CPVL, P2RY10, ARHGAP22, AIM2, SHTN1, PRDX2, HAVCR2, PTK2, CCDC6, NCALD, TENT5C, ARPIN, HMOX1, CSKMT, KLRG1, ADGRL1, CLCN4, IFT20, DPP4, PATJ, RAB8B, CYB5R3, FNIP2, SNX22, NET1, ERO1A, ENPP4, SLC1A3, ENOX1, CHST2, MVB12B, APOC1, TANC2, CD38, MPP3, COMTD1, FAM221A, BCL2L11, STARD8, MYC, ACSS2, HLA-DPA1, MCRIP2, TSPAN2, FAM114A1, EGLN3, NIPAL2, SDK1, PARP3, DST, SMO, SUSD3, SCML1, TOX, SEPTIN3, COL4A4, FAH, PRELID2, DHRS3, CLEC9A, KCTD17, ST7, ENDOD1, GPT2, CCDC106, FAM20C, STARD4, PSMB9, TUBA4A, ACSL5, ARHGEF12, PPT1, ENO4, TMSB4X, ADAM28, DENND1B, MCUR1, MYO1D, FUCA1, NBEAL2, HLA-DOB, TPD52, TAP2, BMERB1, MAP3K21, CSRP1, MAGI3, SLC24A4, SPIN3, TRANK1, BTLA, NMNAT3, IRAK2, TMEM150A, PAM, SERPINB9, SLC35D4, ATP1A1, TPMT, NIBAN1, XCR1, YBX3, RUSC1, DUSP10, CARM1, GFOD1, SLAMF8, FRMD4A, EHD4, MMP25, MTERF2, ZNF366, RAMP1, SMPDL3B, SNX8, EVL, ASB2, CHD7, NAAA, PLBD2, KATNA1, PPY, C10orf105, CDS1, ACTN1, PGAP1, KIT, RASGRP1, FARS2, WDR91, RAB11FIP4, WNT2B, CCND1, RAB7B, NEGR1, ANXA4, SLC17A9, SH3RF2, RNF8, FAM169A, ANO10, STX3, B4GALT4, CNFN, BATF3, ARRDC4, BIK, FMNL2, RGS10, ADGRG6, SLAMF7, SNX3, KLF8, ENPP1, AIG1, MYLK, SOX12, PAPSS1, KCND3, BCL6, GRAP2, FGD6, TMEM238, PLEKHA6, NT5C3B, RAB32, PITPNM1, APBB2, FASN, SLC25A25, ANPEP, FAR2, CDKL5, CRIP3, CYP2E1, PLCD1, PITPNC1, CTNNAL1, TSGA10, HSPBP1, THBD, MGST1, PKP4, MRPL18, CD226, FLT3, SLC35E4, ZBED3, KIF16B, KCNK6, JPT1, DCTPP1, HLA-DPB1, REPIN1, ACP6, GPR157, NLRC5, ADORA2B, SLC46A3, CHN2, ZNRF1, MRC2, TNFRSF11A, QPRT, TLR3, ROBO3, RAB33A, CD81, CLNK, NCKAP5, CTTNBP2NL, PMM1, SLC9A9, GNAI1, ZC3H12C, ID2, THRB, PARM1, CADM1, ST8SIA4, LRRK2, APBA1, PLEKHM3, CST3, TRERF1, WDFY4, ZNF707, CAMK2D, PLEKHO2, AEN, NAV1, ADAP2, L3MBTL4, CTNND2, TAP1, KCNQ5, CD200, NAP1L1, TLR10, AKAP6, NEDD4L, GCSAM, C1orf21, GMPR, KIAA0040, USP53, GRHL1, CDK2AP1, NDRG2, GGT7, FKBP14, PDE4DIP, PPA1, CDKN2C, MTSS2, CCDC126, MBOAT2, PXYLP1, SLCO5A1, PKP2, TSPAN15
Column: Table2.xlsx-Fig_4I_Lubin_et_al-Unnamed_16

Genes (181): LTK, SOX4, MYOM1, TNFRSF13C, LIMA1, S100A10, AKAP1, CTSV, MINDY4B, ZEB1, ATF5, DAXX, MRPS6, PARP15, STXBP2, MGLL, GCLC, DAB2, UPK3A, CCND3, ARHGAP21, ZHX2, GASK1B, CAMP, STX18, DRAP1, GPX7, BCL2, THBD, CDH1, ANKRD33B, KLF4, MMRN1, HACD2, RAB29, GALNT3, ARHGAP42, SCT, CD2, MYO7B, ASB2, RNF220, GNG11, P2RY12, ISOC2, SIGLEC6, KCNK17, NTAN1, ITGB7, PLOD3, FAM107B, MYO1E, ECE1, PLBD2, NTHL1, PCED1B, CDKN1A, CEBPA, CD300C, SCN9A, CD7, HAMP, KCNK10, LDLRAP1, PLAC8, RHOC, CNR2, SEPTIN9, STAT5A, S100A4, SLC2A4RG, RHOU, LILRA5, ARHGAP1, SPATS2L, ANXA2, HRH2, TENT5C, SLC5A3, ASCL2, PHYHD1, COL9A3, PPM1J, KLF8, PPP1R14A, DNASE2, PLS3, LTA4H, ATP2B4, CTSW, GLUL, SIGLEC1, CAMKK2, CXCR2, SEPTIN6, CHAF1A, EMP1, ADCY9, PLXND1, SLC4A3, MIIP, CX3CR1, UBASH3B, USF2, GAS7, LILRA1, ADORA1, CD300LB, ENTPD7, NT5DC2, DPP4, PROC, NIBAN1, LILRB1, TNFSF13, NBPF19, OTULINL, COL8A2, CFD, TANC1, SCARA5, PLAAT3, SIRAL2, ATP1A2, SLC24A4, CRIP1, PRDX2, VASN, ARHGEF3, SLC8B1, UNC119, C1orf21, FCGRT, DAPK2, ADCY3, SLC1A4, XYLT1, RNF141, GRINA, PDLIM7, APEX1, VASH1, EML4, RGCC, SNRNP25, GNAQ, TNFSF15, GPR160, SEMA4B, MED12L, C9, LHFPL6, LILRA2, TSEN54, CPNE2, TOGARAM2, SLAMF7, GNGT2, FABP5, RGS16, CD5, SPOCK2, ITGAL, AXL, STAT5B, BIN1, MARCKSL1, DAPK1, TNNI2, CES1, PLP2, RASGEF1A, FBLN2, MAGEH1, IGSF10, PTGDS, CD22, GPR146, PIGZ, ABCC1, RNASEL
Column: Table2.xlsx-Fig_4I_Lubin_et_al-Unnamed_18

Genes (168): SNRNP25, XYLT1, SOX4, UNC119, PPM1J, TNFSF13, HRH2, SLAMF7, ARHGAP1, ECE1, RHOC, DAB2, COL8A2, CPNE2, THBD, GCLC, PHYHD1, NT5DC2, UBASH3B, ZHX2, DAPK1, RNASEL, MAGEH1, OTULINL, CFD, NIBAN1, PRDX2, PLS3, CD300LB, SLC24A4, GRINA, ASB2, ADCY9, MGLL, RHOU, C1orf21, STAT5A, CDKN1A, TSEN54, CAMKK2, GPR160, ADCY3, FCGRT, SLC2A4RG, RNF220, GNAQ, FBLN2, KLF4, SIRAL2, STX18, CDH1, SEPTIN9, FABP5, KCNK17, GPR146, PLAAT3, ABCC1, UPK3A, PTGDS, LHFPL6, MRPS6, SCN9A, ARHGEF3, EMP1, ZEB1, BCL2, DPP4, SLC5A3, DNASE2, LIMA1, ADORA1, LILRB1, ATP2B4, ANXA2, COL9A3, GNG11, DAPK2, STAT5B, PDLIM7, USF2, GPX7, CX3CR1, APEX1, MIIP, CD2, RASGEF1A, CD300C, GAS7, ENTPD7, SIGLEC1, MYO1E, NTHL1, RNF141, PROC, LTK, MINDY4B, SLC4A3, CEBPA, HACD2, TNNI2, PIGZ, LILRA2, CD22, CHAF1A, PLXND1, GALNT3, SPATS2L, LTA4H, MYOM1, MED12L, PCED1B, AXL, S100A4, DAXX, ITGAL, CD5, C9, LDLRAP1, ARHGAP21, VASH1, NTAN1, RGS16, ITGB7, TNFRSF13C, SLC1A4, SLC8B1, KCNK10, SPOCK2, AKAP1, BIN1, IGSF10, TNFSF15, DRAP1, ATF5, MMRN1, PPP1R14A, CNR2, STXBP2, PLBD2, RGCC, ATP1A2, SCT, SEMA4B, TENT5C, HAMP, S100A10, EML4, GASK1B, TOGARAM2, VASN, CTSV, ANKRD33B, TANC1, ARHGAP42, ASCL2, CES1, PLOD3, CTSW, MYO7B, SEPTIN6, CCND3, KLF8, RAB29, FAM107B, ISOC2, P2RY12, MARCKSL1, LILRA1
Column: Table2.xlsx-Fig_4I_Lubin_et_al-Unnamed_19

Genes (356): NT5C2, CYYR1, TEX2, NCOA1, NOTCH4, AZIN2, STX7, TRAPPC9, AHI1, STAG1, CD2AP, CLN8, IDH3A, IFNAR2, USP15, MDFIC, SLC35A3, NGLY1, PAPLN, SLC9A7, ZNF292, UBAC2, FAM53B, LRRC36, PBX3, COBLL1, NFX1, SAMD12, GLS, CUX2, PPP1R16B, CDK13, FNBP4, ARAP2, CRLF3, SND1, MED12L, GPM6B, TTC7A, PTK2, MGAT5, ITCH, IL3RA, KDM4B, PTPN2, RERE, CYTH1, FBXW11, KCNH8, CCDC50, UST, SULF2, ZFAT, UBR2, MT-ND6, PRKCB, DNM2, PLAC8, LDLRAD4, PHACTR1, HIVEP1, NR3C1, MT-ND5, WWOX, NIN, RNF149, MEF2D, TRRAP, EXT1, DIPK1A, FOXP1, SEMA5A, SENP6, CCDC69, ANKIB1, ETV6, SH3KBP1, SLC22A23, RALGPS2, SNX9, CARD11, ST3GAL2, ZHX2, RREB1, PTPRJ, PTPRS, KYNU, DAPK2, RUNX2, SLC7A11, FCHSD2, CA8, S100PBP, ANKRD36, MCC, LIMD1, ATF7IP, EXOC6, FRYL, CEP128, P3H2, ZMYM2, TTC39C, UVRAG, RPS6KA2, POLB, PPP2R5C, CHST11, TARBP1, TLK1, PFKFB2, ATM, CD4, UTY, BRWD1, UGCG, JAZF1, COL24A1, MED13L, ATP10A, GMCL1, RAP1GAP2, SPIB, INPP4A, ST3GAL4, RGS7, TBL1XR1, TNRC6B, SUPT3H, P2RY14, SLC35F3, DIS3L2, CYFIP2, BLNK, SEC61A2, CCR3, CDC14A, CCDC186, ANTXR2, LAMP5, TCF4, ANKRD17, WDFY4, IKZF1, STOX1, ZNF644, STAMBPL1, ZNF521, GEN1, SETD2, IFNLR1, AFF1, ATP11B, GRAMD1B, CLASP2, PLXNA4, PAG1, CYBB, ITPR2, SCAMP5, CUX1, UBE2W, MCOLN2, PDS5A, MYO1E, SORL1, MREG, NECTIN1, PRKCA, VPS13D, EXOC4, PACSIN1, SMG7, TASP1, OGT, ANKRD12, KCNK10, CERS4, EP400, MAPKAPK2, CEACAM21, PCMTD1, ASPH, ZDHHC17, ARID1B, IKBKB, RBMS3, VAV3, ZDHHC14, GSK3B, DDX6, SMC6, CTSC, SETBP1, CORO7, RABGAP1L, ADAM19, LRRK1, DACH1, RELL1, IRF4, DMXL1, NPC1, MYO15B, LYN, PLEKHD1, BCL11A, PHEX, CHD2, NIBAN3, PHF3, GLCE, ARHGAP17, PDE4B, RHEX, ATP8A1, MOB1B, SH3D19, CDYL, CLCN5, ZNRF2, USP24, USP9Y, TTC14, RMC1, ACSL3, MAP4K4, ARID2, IGF2R, IQSEC1, MSL2, CYTH4, RBM47, RIC1, KAT2B, N4BP2, CLEC4C, SCARB2, AFF3, DOCK2, CBLB, AUTS2, LRCH3, RAP1GDS1, ATP2A3, MNAT1, EPDR1, RUBCNL, KLF6, RABGAP1, ERN1, GLT1D1, SLC20A1, COL26A1, ZBTB20, CERS6, HERPUD1, TNFRSF21, SLC7A5, RUBCN, SCN9A, HHAT, NFAT5, FUBP1, ADGRG5, DAAM1, USP34, ANKRD11, GLG1, TBC1D32, GALNT2, MAP3K2, DDHD1, NRP1, ABI1, DMXL2, GAB2, ADK, CHD9, CREB3L2, MEF2C, B4GALT1, TRPM2, XBP1, HS3ST3B1, ZCCHC7, CRIM1, DTNBP1, APP, SLC44A2, GATAD2B, SEL1L3, AVEN, TBC1D4, SEMA4D, FLNB, MYO9A, SCYL3, WDR70, PRIM2, MTMR1, SFT2D2, LHFPL2, DENND5B, SFMBT2, RRBP1, PDZRN3, RTTN, PTPRM, PCNX1, CMKLR1, GAB1, ITFG1, MAN1A1, ITPR1, BTAF1, EPHB1, CORO1C, PPP3CC, TTC28, TGFBR2, BIRC6, RICTOR, MROH9, IQGAP2, PIK3CD, ADGRB3, APBB1IP, MAP2K6, CYP46A1, UBE2H, GNG7, ARHGAP15, ZDHHC21, SLC15A4, DNAJC1, SLA2, TRIM22, RFX3, TUT4, MKLN1, GGA2, PI4KA, STRBP, UBE2E2, ADPGK, MDM4, MYBPC2, OFD1, SYK, UTRN, COMMD10, LAIR1, PCED1B, DUSP5, PHC3
Column: Table2.xlsx-Fig_4I_Lubin_et_al-Unnamed_21

Paper: PMC12606228 (part 6 of 13)
